Paper: PMC10586908
Source: Rummagene, which extracts columns of genes from supplementary tables. Genes are given as human symbols even where the study used another organism, and not in the table's order.

Column: SCI2023-6684617.nxml--Gene
Caption: β-actin as the reference. The PCR primers used in this study are shown in **Table 1**  Primer sequencesVCAM-1RUNX2PPARγVEGFPLGFFGF2APLNCCN2β-actin
Genes (7): CCN2, PPARA, VEGFA, RUNX2, APLN, PGF, FGF2
